Gene lists read by software from the paper's tables and supplementary files (Rummagene). Names were converted to human gene symbols, whatever the organism studied; row order is not kept.

Genes (5): CCL5, IL10, IL1B, IL6, TNF
Column: 1750-2187-3-11.nxml--Cytokine

Paper: PMC2441624
